Paper: PMC3946793
Source: Rummagene, which extracts columns of genes from supplementary tables. Genes are given as human symbols even where the study used another organism, and not in the table's order.

Column: nihms535662.nxml--Company
Caption: described previously.31 The 5-µm sections were incubated with primary and secondary antibodies listed in **Table 1**  Antibody informationSanta Cruz Biotechnology, Santa Cruz, CA, USAARPSASYPERGBiocare Medical, Concord, CA, USACC3CD31AMACR/p63/CK54plus HRP Universal 2°Abcam, Cambridge, MA, USASMACD68PSMACell Signaling Technology, Danvers, MA, USA
Genes (8): HTATIP2, PECAM1, FOLH1, ERG, CD68, AR, SMN1, SYP
